Paper: PMC11666747
Gene lists read by software from the paper's tables and supplementary files (Rummagene). Names were converted to human gene symbols, whatever the organism studied; row order is not kept.

Column: 428_2024_Article_3821.nxml-Table_2-Gene
Genes (5): KRAS, RB1, KIT, PTEN, TP53
